Gene lists read by software from the paper's tables and supplementary files (Rummagene). Names were converted to human gene symbols, whatever the organism studied; row order is not kept.

Genes (21): ITGAM, HLA-DQB1, CD79A, HLA-DPB1, VSIG4, NRP1, CD163, CD8B, CCR7, HLA-DPA1, HLA-DRA, MS4A4A, PTGS2, CD1C, IRF5, ITGAX, NOS2, CEACAM8, CD19, CD8A, CD4
Column: Table5.DOC-0-Gene_markers
Caption: Click here for additional data file

Genes (15): KRT8, CD9, FHL2, PROM1, PTPRC, CD24, SPINT2, CD44, KRT19, CLDN7, TSPAN8, BCAP31, CTNNB1, KRT18, CDH1
Column: Table4.DOC-0-Node2
Caption: Click here for additional data file

Genes (15): PECAM1, MSH2, PMS2, ALDH1A1, ERAP2, CLDN3, AFP, POU5F1, THY1, ITGA6, MSH6, ESRP1, KRT7, MUC1, ERBB2
Column: Table4.DOC-0-Node2_1
Caption: Click here for additional data file

Paper: PMC9065552
